Paper: PMC4045674
Source: Rummagene, which extracts columns of genes from supplementary tables. Genes are given as human symbols even where the study used another organism, and not in the table's order.

Column: pone.0098404.s004.xlsx-table_A-GO_term_REGULATION_OF_CELL_DEATH
Caption: **File S1**  Gene Ontology analysis of progestin-regulated genes. (XLSX)  Click here for additional data file
Genes (102): DLG5 TGFB2 DUSP1 ANGPTL4 AEN PYCARD DNAJB6 VDR PRKCE BCL2L13 BCL2L1 BCL2L11 ARHGEF2 KLF10 GRM4 VEGFA SRC BCL6 NOL3 BTG1 GLI3 AKAP13 NKX3-2 RARG DLX1 BBC3 TCF7L2 IER3 CBX4 SERINC3 FGD3 ERN1 SOX4 BIRC3 MSX2 PHLDA3 MYO18A PPP3CC TNFRSF10B UACA APBB2 NOTCH2 SGMS1 HIPK1 JAK2 TRIM35 BFAR PIM2 NR4A1 SMAD6 TGFB3 CEBPG GCLC STAT5A LRRK2 TP53BP2 SOD2 MSX1 BNIP3 CDK5R1 AIFM3 CD44 F3 IGF1R SIVA1 JUN NFKBIA BCL10 BMP4 BAG3 VAV3 CHST11 BTG2 ITSN1 TRAF5 SOCS2 ADRB2 SH3RF1 PPP2CB MITF FGD4 PMAIP1 ALDH1A3 EGFR AMIGO2 SOS1 RRM2B FOXO1 MCL1 BCAR1 TNFRSF10A PLEKHF1 THBS1 ACVR1 IL12A ID1 MYC BCL3 F2R SLC11A2 TNFSF10 NET1

Column: pone.0098404.s004.xlsx-table_B-GO_term_REGULATION_OF_TRANSCRIPTION
Caption: **File S1**  Gene Ontology analysis of progestin-regulated genes. (XLSX)  Click here for additional data file
Genes (256): CITED4 MYNN ATF3 ZNF577 LIMD1 ZBTB24 KLF6 MYC GLI3 NPAS1 KLF4 RNF14 ABLIM3 GATA5 ZNF217 ZSCAN31 SALL2 TIGD5 PIAS3 TSC22D1 ZNF697 PHF20 ZBTB11 SMAD6 ELF3 CSRNP1 HES1 ACVR1 CRY2 NR4A1 HEXIM2 HES2 BAZ2B CBX6 GCLC PPARGC1B AGO2 SIM2 RCOR2 APBB2 GATA6 PATZ1 ADRB2 L3MBTL3 TSC22D3 SAP30 JUN ATP8B1 TGFB3 RUNX1 DLX1 DLX2 AFF1 PRDM6 RPS6KA5 TRIM16 BCL3 MAF CEBPD KLF15 CAMKK2 NCOR2 BTG1 JAK2 TFAP2A HOXB3 HOXC8 NFATC4 ASCL2 BCL10 KLF7 TSC22D2 DNAJB6 KLF5 HOXB2 SCML1 SIK1 HDAC5 SOX4 KLF11 KDM4B GLIS2 E2F3 ZFPM1 THRB RORC TBX2 LMX1B PPRC1 EAF2 KAT2B ZNF703 F2R CEBPA ZNF442 FOXO1 GRHL2 ZNF737 VEGFA MEIS2 LRRFIP1 NFATC1 PAX9 UHRF1 SNAPC1 HIVEP1 SOD2 ZNF280C MEF2D RARG RBBP7 RARA GRHL3 E2F1 MED17 GRHL1 MEIS1 RREB1 ZBTB10 ZMIZ1 PER2 TFB2M PHF19 HOXB6 SP110 CBX4 ZNF354A TRIM24 SP6 ZNF624 PYCARD ID2 NKX3-2 NCOA5 BCL9L KLF3 ZNF189 NRF1 PRDM1 PNRC1 HR NR5A2 STAT5A TRIM22 ZNF784 MAML3 CRK ELL2 ID1 MSX2 CREM LCOR TRERF1 VEZF1 PER1 HEXIM1 NFKBIA HDAC9 TGIF1 ZNF367 ZFHX4 TAF5L LMCD1 FRYL ZNF141 ZNF287 ZNF92 SETD7 FOXA1 BMP4 ZXDB MYCBP2 RGMB NFXL1 NR2F1 KLF13 ZNF467 RUNX2 ARID3A ERN1 ELOA LIN28A MBD2 ZBTB38 BTG2 ARID5B SPDEF MKX TGFBR3 CREB5 ZMYND11 CEBPG TCF7L2 PHF21A SIVA1 LHX1 HIPK1 SIX5 MTF1 MACC1 NOTCH3 MSX1 FOXP4 RERE GATA3 TFCP2L1 SSBP2 KMT5C KLF10 NEDD4 ZNF354B CBFA2T3 ETS2 ZNF652 ATAD2 FOXO4 HIF1A MAFB SOX2 NOTCH2 SEC14L2 ZNF184 BCL6 VGLL1 OTX1 HEY2 LEF1 OVOL1 JARID2 PRR15L PDLIM1 ZFHX3 VDR ZNF644 FZD1 EHF CREB3L2 ZNF563 SIX3 TWIST1 HOXC11 POU2F3 SATB1 ZNF385A ZNF823 SMAD9 KCNH1 MITF ZNF57 BACH1 CREBL2 MEAF6 RBM15 NR3C2 BARX2 RIOX1

Column: pone.0098404.s004.xlsx-table_C-GO_term_REGULATION_OF_CELL_MOTION
Caption: **File S1**  Gene Ontology analysis of progestin-regulated genes. (XLSX)  Click here for additional data file
Genes (33): ID1 ACE THBS1 PDGFB TGFBR3 EGFR CXCL12 VEGFA CHST3 VCL IL6ST IGF1R EDN1 IRS2 HIF1A HDAC9 BCL6 LAMA3 RRAS2 F2RL1 HDAC5 F3 JAK2 BCAR1 JAG1 PIK3R1 TGFB2 CXCR4 GTPBP4 CBLL1 IRS1 F2R PARD6B

Column: pone.0098404.s004.xlsx-table_D-GO_term_VASCULATURE_DEVELOPMENT
Caption: **File S1**  Gene Ontology analysis of progestin-regulated genes. (XLSX)  Click here for additional data file
Genes (36): ITGAV TGFA TGFBR3 FOXO1 HIF1A CCN1 VEZF1 DICER1 EPGN THBS1 ZMIZ1 JAG1 ID1 TCF7L2 EGF EFNB2 CXCL12 PLCD3 ACE HEY2 FGF18 SHB JUN ZC3H12A KLF5 RHOB BMP4 ACVR1 PTPRJ VEGFA TGFB2 TIPARP ANGPTL4 CD44 EDN1 CXCR4

Column: pone.0098404.s005.xlsx-table_A_DETs-Official_gene_symbol
Caption: **File S2**  Differentially expressed transcripts (DETs) in T47D cells after 3 hours of progestin treatment. The top 80 DETs (p-value≤5×10-5) are listed in table A_DETs. Thirty of them are generated by genes that have multiple transcripts in the RefSeq database [64] and they are listed in table B_annotated transcripts.(XLSX)  Click here for additional data file
Genes (79): FZD1 SLC25A18 HES2 CMTM7 ANKRD35 ATP10A NDRG1 MAN1A1 PIM2 KLF4 STAT5A GPSM2 ACER2 CYP1A1 MPHOSPH10 PACSIN1 IL20RA FGD4 NFKBIA FRK FJX1 TTLL12 VAV3 HERC5 SRGAP1 GRHL2 CFAP20 DIXDC1 TSC22D2 KCNH1 PFKFB3 RPS6KA5 MMP15 RUNX1 FAM107B TSC22D3 CCND1 IL6ST THBS1 CCN1 TRAF5 OTULINL RBM24 RIPK4 DNAJB4 ARID5B PDK4 DGKH TNFRSF21 FAM110C ANKRD22 KANK1 TMEM63C ERRFI1 TIPARP MTCL1 ATP1A1 MTMR9 FOXO1 LCMT1 MYC GREB1 ADAMTS15 ACOT6 CEBPD SEC14L2 F3 ARHGAP26 IL1R1 MAFB PRKAB2 FKBP5 NET1 AMIGO2 URB2 MYO10 MTSS1 RCAN1 FOXA1

Column: pone.0098404.s005.xlsx-table_B_annotated_transcripts-Official_gene_symbol
Genes (30): KCNH1 CMTM7 PFKFB3 TRAF5 RCAN1 TIPARP IL20RA F3 PACSIN1 DIXDC1 TSC22D3 ARHGAP26 LCMT1 AMIGO2 RUNX1 RPS6KA5 IL6ST KANK1 NDRG1 ANKRD35 VAV3 ATP1A1 DGKH ARID5B NET1 FKBP5 PRKAB2 SEC14L2 RBM24 GREB1

Column: pone.0098404.s003.xlsx-high_stringency-Official_gene_symbol
Caption: **Table S1**  Differentially expressed genes in T47D cells after 3 hours of progestin treatment. The log2(fold change) of the ratio of EtOH-treated to R5020-treated is given. Genes identified by previous gene expression microarrays studies are accompanied by reference numbers.(XLSX)  Click here for additional data file
Genes (674): CREB5 EFNA1 PIM2 GGCT DNAJB4 NADK2 SASH1 TMEM63C PHF19 FUT4 IGF1R MARVELD3 RASGRP1 CXCL12 NPR3 HSPA1A AMIGO2 TGFA C3orf70 ATP8B3 MISP RASAL1 SHISA2 P2RY2 S100P ID2 EVPLL DLG5 CAPN7 EGF ZBTB10 MBNL2 FAM89A CDKN2B BNIP3 CXCR4 PDE5A ZFP36L2 IL1R1 ZC3H12A FAM20C AZGP1 SGK1 DIXDC1 BCAR1 HS3ST3B1 URB2 CLDN4 FZD5 CEBPD PDPK1 CDC42EP3 ARRB1 P4HA2 PER2 ACVR1 HMGXB3 MICAL2 TAF5L DNAAF2 SUSD6 PDZD2 SLC31A2 SLC25A21 CMYA5 CDC14B KLF15 KIAA0040 NAMPT CLDN3 ATP10A F3 CHST10 ICA1L SALL2 PRKAB2 DGKH TGIF1 RASD2 TRIL BLNK FAR1 LEF1 SEPTIN8 ATMIN TEX14 SLC19A2 RHOV JAG1 IFRD1 DCAF16 CYP1A1 ST3GAL4 CHST11 CDK5R1 BBC3 SP6 SNAPC1 IL6ST SLC15A2 CHD1L MRAS NAP1L4 SLC1A1 C1orf226 SLC41A2 PPM1H CLDN1 PLK2 KLF4 SYNM ZFYVE21 VGLL1 ABTB2 ZNF467 AGR3 ACSS1 BMP2K BICD2 IFFO2 ZFYVE16 TFCP2L1 PRR15L CLMN KLF5 SLC2A1 RGS10 MMP15 INSIG2 FOXA1 ERBIN GPD1L BAG5 C2CD2L TNFRSF10A IQCB1 POC5 RBBP8NL CORO2A EDN1 TANC2 NDST4 STARD13 KLF10 LRATD2 AGO2 LRRK2 TET1 TBC1D20 UACA ZDHHC14 IER3 AEN RAB11FIP1 CECR2 RCAN1 MPHOSPH10 DUSP1 FRYL ZBTB7C BTG2 SLC6A6 HIF1A MEIS2 FHDC1 SCML1 CDK6 AIFM3 SPTSSB ETS2 ANKRD35 DUSP5 TMTC2 SMAD6 AFDN TP53BP2 PHF21A ARL4C RANBP3L RAB4A RBM24 TTLL12 GRHL3 TMC7 NDFIP2 CCND1 VPS37B SERTAD4 DISP1 ZNF823 GYG1 TNS4 SPRED1 CHRM4 SLC11A2 ERRFI1 IL20RA KDF1 TRIM3 N4BP2L1 ACOT2 EEPD1 TAOK3 SLC16A6 HOMER2 SPATA13 STX1B ZNF652 ACER2 ENPP1 KLF11 SLFN5 CITED4 OVOL1 VCF1 ABHD11 ARHGAP26 LYPD6 PLA2G6 USP28 MTSS1 MYO1B SOD2 CLIP3 TNS3 LHFPL6 RNF24 MAML3 DENND2C CD44 FKBP5 SMPDL3B FCHSD2 NEDD9 ACOT4 PACSIN1 RBP2 F2R ANKRD22 GPR132 GNPTAB EHF TMEM40 NEURL1B ASAP2 LMCD1 FAM78A MBOAT2 CBLL1 SEC14L2 GRHL1 SCRN1 PXK MINDY2 GLUL SERINC5 BFAR SETD7 TMEM268 IMPDH1 CACUL1 MKX ABLIM3 RCL1 CYP4X1 HPX FAM13C OTULINL VDR EFCAB3 ULK2 FJX1 HELB FRMD4A LNX1 NXPE3 WDR43 NR2F1 HMGB3 SIK1 DIPK2A EGFR JARID2 PLCG1 CAMSAP1 LDLRAD3 HDAC5 MITF NRF1 TIPARP PIK3R3 MTMR9 SLC40A1 SEPTIN4 TOR1AIP2 GRAMD1C CREB3L2 SRGAP1 NCALD TBX2 RAP2B PLLP FHOD1 STOM AFF1 ARHGAP42 ARHGEF26 VEGFA THRB DNAJB6 ADD3 RASGEF1A PDLIM1 UBE3C RGS3 MAFB ARHGAP17 ARF6 FAM53B PRDM1 DNAJA2 FAM151B EPN3 ABCC6 LHX1 MTMR4 GREB1 ARID5B ARL5B SRGN ACSF2 ELAPOR2 GPR161 LAMP3 SOX4 CCSAP IRF2BPL MID1 LIN28A AKAP13 GRB2 GJB2 SRGAP2B CASQ1 ABHD17B TTC39B MCIDAS YTHDF1 MAT2A SP110 KCNC4 MTNAP1 SRGAP2 L3MBTL3 PLIN2 MSX1 PAX9 SLC2A10 SHROOM3 MAPKBP1 TRIM35 KIAA0930 ZNF703 KBTBD11 ERN1 ZFHX3 LCOR CCDC120 KAZALD1 ACOT6 SIM2 RALBP1 DEGS1 WHRN EPHA4 WWC1 PRKCE MEIS1 HSPA1B ZBTB24 CA8 FOXO1 GATA3 PLAUR GADD45A CAMKK2 RERE SH2D4A NOS1AP EPHB3 CEP97 RET INAVA JUN BBS12 CTTNBP2NL MYC RIOK1 PLEKHF2 WWC2 GREB1L STK39 BCL3 EGLN3 STAT5A TESK2 LIFR LRRC31 CMTM7 GPSM2 LRCH1 SLC25A15 NEDD4L FGD3 PFKFB3 SLITRK5 SPRED2 COPRS NFKBIE SLC22A5 ITPRIPL2 SLC25A17 SPACA6 ZNF57 SHROOM2 FRAT1 ADRB2 CTSH CPEB4 HILPDA DUSP16 ADAMTS15 TGFB2 STEAP4 BAG3 PPARGC1B INIP KMT5C TRIM22 SPATA33 FGF18 ATP7B TBC1D4 TNFRSF21 VAV3 POU2F3 ZNF624 MYCBP2 IGDCC3 ARL4D TMOD2 IQCN RND1 LRIG1 PDS5B RASL10B C9orf152 RGMB HSPA2 STAMBPL1 CSRNP1 GRHL2 PPFIA3 TNFSF10 KCTD15 ALPL ATF3 LMX1B STX18 SCUBE2 ZIC2 NDRG1 PPDPF BCL2L13 LURAP1L CISH GAB2 RHOU HERC5 CYRIA FRK BIRC3 CFAP20 PISD NETO2 ADGRF1 SATB1 TCF7L2 STEAP2 EHD4 KCNJ11 RUNX1 CTDSPL SRGAP3 BCL2L11 CBX4 CRY2 SLC5A6 SAT1 FZD1 F2RL1 ALDH3A2 ZBED5 GPC4 KDM4B MAN1A1 STEAP1 ATP1B1 KCNH1 EEIG1 SIPA1 SLC39A14 SLC4A7 HEXIM1 LCMT1 SIAH2 GRB7 GATA6 PPP3CC CBFA2T3 SNX30 MYLK4 SLC25A18 IQCJ-SCHIP1 NBPF10 LIMD1 FOXO4 HIVEP1 VLDLR NAGK KCNB1 PNRC1 SPIRE1 PLEKHF1 MKNK2 TIGD5 BARX2 MTCL1 NIPAL3 UGCG SLC25A25 LDLRAD4 PRSS23 KPNA3 RREB1 CEBPG PTPRJ SETD3 SEMA3B GRB10 FAM107B PPM1B MYO10 TRAF5 GINS2 MEX3A TNFRSF10B CYTH1 RPS6KA5 TMEM70 ZFPM1 NET1 FLRT3 EFNA5 ITPKB CHST3 ANGPTL4 ACSL1 CPM ARMC12 ELL2 EAF2 TSC22D3 SNTB2 RIPK4 KANK1 MAF DEFB132 DLG2 THBS1 PCDH7 AMD1 ZNRF2 PRKAA2 SOS1 NCEH1 SLC22A23 USP2 EPGN TMEM8B ELOVL7 ZMIZ1 FRMD3 TSC22D2 TRNP1 PDGFB RHOB GJB6 RARG OSBPL3 MARS2 PHACTR3 CCN1 DOP1B GNAI1 VASN DESI2 TRERF1 PXYLP1 HES2 SLC47A1 FGD4 RERG SPSB1 SOX2 JAK2 IER2 ZNF563 FMNL2 HOXB2 FAM110B ZNF354A HSD11B2 PPM1L CLIC6 KCNG3 CDYL2 RBBP7 DUSP4 SLC38A2 PAG1 NFKBIA RIC1 PDK4 ATAD2 ZFP36 PHLDB1 VCL NOTCH2 SLC26A2 PCED1B SYBU BMP4 CLDN8 PRAG1 SH3BP5 KLHL8 FIGN GDPD5 STC2 EFNB2 KIAA0232 FAM110C IL12A RASA2 CFAP45 GRPEL1 GASK1B GGA2 FYB2 GNA12 NLN NBPF14 DDX24 LMO7 ATP1A1 CASD1 TENT5A ELF3 ZNF287 CHST1 B3GALNT2 TGFBR3 ABTB3

Column: pone.0098404.s003.xlsx-low_stringency-Official_gene_symbol
Genes (543): CREBL2 MDH1B TPBG PPFIA1 FRAT2 TGFB3 ZNF141 IRS2 NCOR2 ATP1A4 NPAS1 CCDC69 ARHGEF37 LRRFIP1 ZNF280C CA11 RNF222 VEZF1 SCNN1G CCDC88C CCNE2 SERPINA10 SQOR RAPGEF6 LIMA1 CDADC1 AGER DMPK G6PC1 CSNK1A1 ISM1 ANKRD17 SPRY2 PARVA PLCE1 AP5B1 NBPF9 PLEKHG6 RABEP1 HDAC9 MAP3K3 CCNG2 NDE1 RIF1 DDX21 GLDC CYP27A1 SEC24B CFHR3 SLC35E2B WRNIP1 PTPN9 ARTN RRM2B ZNF385A ELOVL5 FKBP1B SLC35G1 NRG4 SELENBP1 ZFHX4 HR CCDC177 TMEM106A FAM133B SEC62 CTPS2 HOXB3 FAM8A1 SRM ITGAV E2F3 GLIS2 MEAF6 SAP25 TRAPPC1 ADGRA2 ARID3A ZCCHC24 MB21D2 PXDC1 SLC25A35 TPD52 TFAP2A PTPN14 CYRIB CREM STK24 ELMO2 SHROOM1 CEBPA OTUD4 CDV3 ATP8B1 SLC29A4 STING1 MFSD6 CALD1 PATZ1 PPP1R10 SLC30A1 RIPOR3 CNST UBE2W TP53RK BCL6 NR4A1 KANSL1L ZXDB SSBP2 RAP2C CFAP91 ANKRD28 RAP1GAP2 ACTRT3 NOC3L PNMA2 BCL2L1 ALDH1A3 RAB9B RPS6KA1 FMN1 DENND2D TMEM229B RBPMS2 SMIM3 LONRF1 PSME4 ENPP3 ACSL3 CLCC1 GRPEL2 ARHGEF2 HES1 ZBTB38 PPRC1 WNT9A COMTD1 GALNT7 TRIM16 GRM4 NKX3-2 UCK2 ZNF577 BAZ2B NEBL GCLC GADD45B BCL10 VPS37C FUT2 ADPRH CRK CYS1 NFATC4 VSIG10 CDH10 MYO18A ACOX2 PRRT2 PPL TUBB3 USP38 SGMS2 CRACDL OR10AD1 ITSN1 DCLRE1B NUP50 ZNG1E CAPN5 ANKRD23 RDH10 PHF20 VEGFB HSD17B1 ZMYND11 SLC7A1 RUNX2 RASA3 TP53INP2 HECA RASA4 NUDCD1 MRM2 DEXI NOL3 ERLIN1 TMEM134 CACNB4 PLCD3 PHC2 DCPH1 HIPK1 NOTCH3 SACS DUSP10 UBE2Q2 PDE4DIP SLC16A2 TRIM14 SMPD3 RNF152 HEXIM2 SNX18 RAB33B JADE3 KHNYN ZNF184 RNF14 H1-6 TRIM24 CXXC5 LMF1 SAMHD1 ASB1 DLX2 UST SGTB KLF7 TOP1 SRARP RDH16 NKTR LYSMD4 BTG1 CHPT1 SHB SIX3 C2orf72 PFN2 SLC41A1 NCKAP5L PRDM6 ABCC3 IER5L USP33 PYGO1 DNAH5 MACC1 PLEKHA6 NR3C2 FNIP2 PIAS3 KLF3 TBC1D12 KAT2B HOXB6 PPP1CB TSPAN5 SLC7A5 DLL1 MICALL1 SLC52A3 ARHGAP40 ZMYM4 PER1 CPEB3 NOG CGN NXT1 HAUS7 ZNF442 FHIP2A MICB SH3RF1 KLF6 ZDHHC9 RAB12 GOLPH3 DLX1 IL11RA NECTIN4 NDUFAF6 ARHGAP32 SOCS2 NCR3LG1 PAPSS1 KCNG1 PLPP2 CCNJL HUNK MAST4 HEY2 PIK3CB CD99L2 NEDD4 TLN2 EZR EPN2 HOXC11 NECAB3 NUP153 CST3 ZNRF1 AHI1 TFF1 PAQR6 SLC35F2 TLCD5 TLCD4 ACOX1 STXBP1 GPR160 ATP13A4 KLHL11 UPP1 FZD8 APBB2 ZNF217 ZBTB11 ACBD4 SAV1 KCNF1 CBX6 DICER1 GLUD1 RGS2 SPEG MBNL1 TSPAN3 PIK3R2 MED17 AARD CERS6 TENT4A FOXP4 PHLDA3 DENND1B INTS6L TSC22D1 PRKAR2B ZNF189 TMEM86A ZSCAN31 MICAL2 MAP1A MCL1 TMC5 SPRY1 SAP30 LAMA3 XPNPEP1 FHIP1A MAGIX RRS1 PPP2CB RHOBTB2 DRC10 BRSK1 LYNX1 CDC25A MLKL ELOVL1 LIMD1 DAAM1 SIMC1 SNX9 MTF1 EFCAB12 DIO1 ANKRD34A KLF13 CMBL UBL5 MARCHF6 HOXC8 CLCN5 SEPTIN14 E2F1 TIPE3 PPM1K OR52N2 SLC18B1 SPRING1 CHSY1 MAPK6 NR5A2 OSGIN1 TUSC1 FCHSD1 SYPL1 SLC67A1 SIX5 MYNN RCOR2 MBD6 FAXDC2 CHMP7 LTV1 MCMBP PPOX FKBP2 MEF2D PYCARD DCDC2 ZNF784 RIOX1 SH3BGR TMEM258 SPDEF SLC8A2 SLC2A6 POGLUT3 NPHP3 TRIM38 RBM15 NFXL1 NT5DC1 DNM1L PDIK1L UFL1 ZNF737 NFATC1 ECE1 PLEKHH3 NBPF15 KCTD3 TM7SF2 ELOA KIF13B ZNF644 ADRB1 SRCIN1 IRS1 ZC2HC1C PRSS8 SERINC3 SOWAHA ID1 ACBD7 FAM110A MPP3 LPCAT4 CCNO DNLZ FEM1A SLC9A1 PMAIP1 ZMAT1 AKAP10 MRFAP1 L3HYPDH ANKRD11 CDR2L MBD2 MIB2 RGMA ORC1 ZMYND19 ARHGAP23 CCDC102A SLC35A3 CNFN GPR153 PARD6B USP31 TEX2 CYP8B1 DNAJC3 UHRF1 GTPBP4 P2RY10 PSD4 SEC14L5 NTAQ1 ACE RBM43 BCL9L NEK8 OR52N4 WTAP CLDN12 ICOSLG ZNF367 SGMS1 ZNF92 BTN2A2 PYROXD2 WDR47 C17orf100 NIPAL4 MCRS1 ZNF697 MKRN2OS TXNRD1 UBXN2A NRARP SEMA6A MFSD2A MSX2 KCNC3 GADD45G LIPT2 LRP4 FBXO25 OTX1 RORC RRAS2 ABCA1 ASCL2 ZNF354B PXMP4 GEMIN5 N4BP3 PHF8 DHX8 BACH1 KRT80 DUSP14 SMAD9 PMEPA1 USP7 CCNB3 CELSR1 SLC37A1 GATA5 BAMBI TWIST1 RUSC2 C18orf54 HSD3B7 ECI2 PIK3R1 WDR26 BMPR1B CAMSAP2 KIAA1549 SRC GLI3 NIFK TFB2M SESTD1 ANKRD30B CBLB SIVA1 DCTN4 NCOA5 NT5DC3 POLE2 RARA ARL2BP ABCB10
